Paper: PMC7763993
Source: Rummagene, which extracts columns of genes from supplementary tables. Genes are given as human symbols even where the study used another organism, and not in the table's order.

Column: bioengineering-07-00161.nxml--Cultivation
Caption: Ten high cell density cultivations (F1–F10) were performed in this study with different enzymes (**Table 1**)  Overview on the performed cultivations. Cultivations were performed either in glass bioreactors (glass) or in stainless steel bioreactors (steel) with exponential (exp.) or pulsed methanol feeding. Addition of Co and BA is indicated respectivelyF1F2F3F4F5F6F7F8F9F10
Genes (8): F8, F9, ATP5PF, F5, F2, F7, F3, F10
